Gene lists read by software from the paper's tables and supplementary files (Rummagene). Names were converted to human gene symbols, whatever the organism studied; row order is not kept.

Genes (12): CCL5, CCR7, CD2, CD247, FCGR2B, IKZF1, IL10RA, IL7R, ITGAL, RAC2, SPI1, TNF
Column: DataSheet1.docx-4-Table_S5_the_hub_genes_after_adjusted_age_the_red_module
Caption: Click here for additional data file

Genes (12): AGO2, AXIN1, CHD8, CREB1, EP300, FOXO3, GATAD2B, KMT2A, POU2F1, RAD21, SMARCC2, YY1
Column: DataSheet1.docx-5-HC_health_control_P_0_05_Table_S7_the_hub_genes_of_the_black_module_verified_in_GSE_147878; DataSheet1.docx-6-Table_S8_the_hub_genes_of_the_black_module_verified_in_GSE_137268
Caption: Click here for additional data file

Genes (12): CCT8, DHX15, HNRNPK, MRPL13, NDUFAB1, PFDN5, POLR2B, PPP1CC, PSMA6, RPL17, SRSF1, SYNCRIP
Column: DataSheet1.docx-7-Table_S9_the_hub_genes_of_the_yellow_module_verified_in_GSE_143303; DataSheet1.docx-8-Table_S10_the_hub_genes_of_the_yellow_module_verified_in_GSE_147878
Caption: Click here for additional data file

Genes (11): CCT8, DHX15, HNRNPK, MRPL13, PFDN5, POLR2B, PPP1CC, PSMA6, RPL17, SRSF1, SYNCRIP
Column: DataSheet1.docx-9-Table_S11_the_hub_genes_of_the_yellow_module_verified_in_GSE_137268
Caption: Click here for additional data file

Genes (10): CCL5, CCR7, CD2, FCGR2B, IKZF1, IL10RA, IL7R, RAC2, SPI1, TNF
Column: DataSheet1.docx-10-Table_S12_the_hub_genes_of_the_red_module_verified_in_GSE_143303
Caption: Click here for additional data file

Paper: PMC9130708
